Source: Rummagene, which extracts columns of genes from supplementary tables. Genes are given as human symbols even where the study used another organism, and not in the table's order.

Genes (11): ALAS2, BCL2L1, DCAF12, EPB42, GMPR, OSBP2, SELENBP1, SLC4A1, TMOD1, TNS1, TRIM58
Column: 12864_2017_Article_4191.nxml--Gene
Caption: In the MDS, using 1**3**  The adaptive model analysis summarising the within- and between-subject variances, sensitivity, specificity and ROC area for the HGB concentration, OFF-score and 41 transcripts analysed in the MDSHGB (g·L -1)OFF-scoreADIPOR1ALAS2BCL2L1BPGMCA1CCR7CD247CD3DCSDADCAF12EEF1DEPB42FAM46CFBXO7FECHGMPRGUK1GYPEHBDKRT1LEF1LOC100130562LOC286444MIFOSBP2PITHD1RBM38RNF213SELENBP1SGK223SKAP1SLC4A1SNCASTRADBTMOD1TNS1TPRA1TRIM58UBXN6VEGFBYOD1

Genes (39): ADIPOR1, ALAS2, BCL2L1, BPGM, CA1, CCR7, CD247, CD3D, DCAF12, EEF1D, EPB42, FBXO7, FECH, GMPR, GUK1, GYPE, HBD, KRT1, LEF1, MIF, OSBP2, PITHD1, PRAG1, RBM38, RNF213, SELENBP1, SKAP1, SLC4A1, SNCA, STRADB, TENT5C, TMOD1, TNS1, TPRA1, TRIM58, UBXN6, VEGFB, YBX3, YOD1
Column: 12864_2017_Article_4191.nxml--Unnamed_0

Genes (38): ADIPOR1, ALAS2, BCL2L1, BPGM, CA1, CCR7, CD247, DCAF12, EEF1D, EPB42, FBXO7, FECH, GMPR, GUK1, GYPE, HBD, KRT1, LEF1, MIF, OSBP2, PITHD1, PRAG1, RBM38, RNF213, SELENBP1, SKAP1, SLC4A1, SNCA, STRADB, TENT5C, TMOD1, TNS1, TPRA1, TRIM58, UBXN6, VEGFB, YBX3, YOD1
Column: 12864_2017_4191_MOESM7_ESM.xls-Sheet1-Unnamed_0
Caption: significance at the FDR adjusted p of 0.05 following altitude training (see Additional file **7**)  Summary of gene expression changes over time in response to altitude exposure in the 12 ATS elite runners for the 41 transcripts. (XLS 37 kb)

Genes (16): ADIPOR1, BCL2L1, BPGM, CA1, CD247, DCAF12, FBXO7, FECH, OSBP2, SNCA, STRADB, TENT5C, TRIM58, UBXN6, YBX3, YOD1
Column: 12864_2017_4191_MOESM6_ESM.xls-Sheet1-7_genes_differentially_expressed_immediately_following_the_repeated_sprint_tests_vs_baseline_prior_to_the_rHuEpo_injection_in_the_MDS
Caption: Seven genes (1 up-, CD247 and **6**)  Genes differentially expressed immediately following the repeated sprint tests vs. baseline prior to and after the rHuEpo/placebo injection in the MDS, respectively. (XLS 21 kb)

Paper: PMC5688496
